Paper: PMC12677177
Source: Rummagene, which extracts columns of genes from supplementary tables. Genes are given as human symbols even where the study used another organism, and not in the table's order.

Column: mmc1.docx-0-Germline_Pathogenic_Variant
Genes (5): RAD51C PALB2 RAD51D BRCA1 BARD1
